Paper: PMC3242777
Gene lists read by software from the paper's tables and supplementary files (Rummagene). Names were converted to human gene symbols, whatever the organism studied; row order is not kept.

Column: pone.0029237.s007.docx-0-Unnamed_0
Caption: GSTE7. Its sequence was very similar to ApGSTE2 (amino acid sequence identity 81.4% Supplementary **Table S4**)  Identity matrix of epsilon class GSTs protein from An. gambiae, An. stephensi, An. funestus and An. plumbeus. Numbers in bold are the identities calculated for orthologous genes. Protein names are abbreviated (For instance, G1 = Ag GSTE1). ID = identity of 1.000.(DOCX)  Click here for additional data file
Genes (13): ATP5PF, C6orf47, CLIC1, F2, F5, F7, GPANK1, MSH5, PRB3, PSMD1, RPS5, SLC10A4, SLC10A7
